Paper: PMC5495033
Source: Rummagene, which extracts columns of genes from supplementary tables. Genes are given as human symbols even where the study used another organism, and not in the table's order.

Column: KohutekMCS001701.nxml--Gene_symbol
Caption: sequencing was performed. Somatic nonsynonymous single-nucleotide variants (SNVs) were identified in 16 different genes (**Table 1**)  Single-nucleotide variants identified by whole-exome sequencingNormalHDAC4RGS12HNRNPA0COBLFREM1TNNI2LRRC10BMMP17PGAM5CDH3MYO19RNF213HIPK4PIWIL3PLXNB2CFAP47
Genes (16): CDH3 CFAP47 COBL FREM1 HDAC4 HIPK4 HNRNPA0 LRRC10B MMP17 MYO19 PGAM5 PIWIL3 PLXNB2 RGS12 RNF213 TNNI2
